Paper: PMC12880953
Gene lists read by software from the paper's tables and supplementary files (Rummagene). Names were converted to human gene symbols, whatever the organism studied; row order is not kept.

Column: CDR-2026-8896404.nxml-Table_2-Gene
Genes (6): DPT, GAPDH, HGF, ITGA5, PLAUR, VEGFA

Column: CDR-2026-8896404-s002.xlsx-alldiff-Table_S1_Differentially_Expressed_Genes_DEGs
Genes (440): AASS, ABCA6, ACACB, ACADL, ACTC1, ACTG2, ACTN2, ACTN4, ADARB1, ADCY4, ADHFE1, ADRA1B, AGTR1, AIF1L, AKAP6, ALDH1A1, ALDH1B1, ALDH1L1, ALDH2, ALDH6A1, ANGPTL4, ANGPTL7, ANKRD29, ANPEP, ANXA3, AOX1, APCDD1L, APLN, APOD, ARHGAP10, ARHGAP22, ARPC5L, ASB2, ASPM, ATOH8, ATP1A2, AURKA, B9D2, BAMBI, BCL3, BDKRB2, BHLHE22, BTC, BTNL9, BYSL, C1QTNF7, C3, C3orf70, C5orf46, C7, CA12, CA4, CAMK2G, CARD10, CASQ2, CBS, CCDC146, CCDC34, CCDC86, CCL14, CCL2, CCL21, CCL7, CCNB2, CD59, CDC20, CDC50B, CDCA5, CDH11, CDH8, CDKN1C, CDKN3, CENPF, CENPN, CEP55, CFD, CFI, CHRDL1, CHST1, CILP, CKAP4, CKB, CKS2, CLCF1, CLDN5, CLEC14A, CLEC1A, CLEC3B, CLEC5A, CNN1, COL1A1, COL5A1, COL6A3, COMP, CORO6, CREB5, CXCL14, CYP4B1, CYYR1, DACT3, DCLK1, DCN, DENND2A, DES, DNAJB4, DNASE1L3, DNER, DPT, DUSP8, EBF3, ECE1, EFHD1, EGFL7, ELOVL6, EMCN, EMP3, ENC1, ENG, EPHB6, ESM1, F2RL1, FAM107A, FAM162B, FAP, FBLN1, FBXL22, FEN1, FHL1, FHL5, FHOD1, FHOD3, FIBIN, FILIP1, FILIP1L, FKBP11, FMO4, FNDC4, FNDC5, FOSL1, FREM1, FRY, FXYD6, GAL, GAP43, GATM, GDF15, GEM, GGTA1, GIMAP1, GINS2, GLRX, GLS, GPD1L, GPIHBP1, GSN, GSTM5, HAMP, HAVCR2, HGF, HJURP, HK2, HLF, HMGA1, HMOX1, HRC, HRCT1, HSPA12B, HSPB7, HSPB8, ID1, ID2, ID4, IER3, IER5L, IFI27, IFI30, IGF1, IGF2, IGFBP3, IGFBP6, IGSF9B, INMT, IPO4, IRAK2, IRS2, ISM1, ITGA2, ITGA5, ITGA7, ITGA8, ITGB4, ITM2A, JAK2, JPH2, JUNB, KCNA5, KCNB1, KCNN4, KIAA1671, KIF20A, KLF2, KRT16, KRT222, LCN6, LDB2, LDOC1, LGI1, LHFPL2, LHX6, LIMS2, LMNB2, LMO3, LMOD1, LRRC32, LXN, MAD2L2, MAMDC2, MAOA, MCM4, MELK, MGST1, MLLT11, MMRN1, MN1, MPP7, MPPED2, MRAP2, MRGPRF, MRTO4, MSC, MSRB3, MT1A, MT2A, MUSTN1, MYL9, MYLIP, MYO5C, MYOC, MYOCD, MYOM1, MYOT, MYOZ2, MYRIP, NANS, NCAPG, NEDD9, NEK6, NETO2, NEXN, NID2, NKD1, NLGN1, NMB, NOP16, NOSTRIN, NPM3, NPNT, NPTXR, NRGN, NSUN7, NT5DC2, NT5DC3, NTF3, NUSAP1, NXN, NXPH3, OCA2, ODC1, OLFM1, OLFML2A, OLR1, OMD, PALLD, PALM, PALMD, PCDH20, PCOLCE, PDE2A, PDE8B, PDGFD, PDZD2, PDZRN3, PECAM1, PER3, PGAM2, PGF, PGM5, PHACTR1, PHLDA1, PHLDA2, PI15, PI16, PKD2, PKNOX2, PLAUR, PLD5, PLEKHA6, PLN, PLOD2, PLVAP, PNCK, PODN, POSTN, PPBP, PPP1R12B, PPP1R14A, PPP1R1A, PPP1R9A, PRODH, PROM2, PRUNE2, PTGDS, PTGS1, PTPRB, PTTG1, PYGL, RAB9B, RAI2, RAMP3, RASD2, RASIP1, RASL11B, RBM20, RBP4, RBP7, RCAN2, RCC2, RCN3, REEP1, RERG, RERGL, RGS2, RGS7BP, RIMS3, RIPK4, RNASE1, RNF115, RPL29, RPP40, RRP12, RRS1, RSPO3, RYR2, RYR3, S100A16, S100A3, SCARA5, SCN4B, SCRG1, SEC14L2, SEMA3G, SERPINE1, SERPINF1, SERPINH1, SFRP1, SH3GL3, SHANK3, SHC4, SHE, SLC16A3, SLC1A7, SLC20A1, SLC22A4, SLC25A22, SLC30A3, SLC38A5, SLC39A14, SLC43A2, SLC7A5, SLCO2A1, SLFN13, SLIT2, SLMAP, SMAD9, SMOX, SNAI2, SORBS1, SORT1, SOX17, SOX4, SPEN, SPHK1, SPNS2, SPOCD1, SPON1, SPP1, SRGAP1, SRPK3, ST6GAL2, STK38L, STOX2, STX1A, SVEP1, SYNC, SYNPO2, SYT12, TC2N, TCEAL1, TEF, TEK, TFF3, TFPI2, TGM2, THBD, THY1, TIMELESS, TIMP3, TIMP4, TK1, TMEM158, TMEM47, TMEM61, TMEM88, TNFRSF10D, TOP2A, TPI1, TPM1, TPX2, TREM1, TRIP13, TSHZ2, TSPAN5, TSPAN7, TTLL7, TUBB3, TYMS, UBE2T, UCK2, UGDH, UNC5B, VEGFA, VGLL3, VIT, VWF, WASF3, WDR54, WNT5A, YPEL1, ZNF469, ZNF521
